Paper: PMC5466664
Gene lists read by software from the paper's tables and supplementary files (Rummagene). Names were converted to human gene symbols, whatever the organism studied; row order is not kept.

Column: 41598_2017_2990_MOESM3_ESM.xls-Sheet1-Unnamed_3
Caption: study (Fig. 5C), and from TCGA and NCBI-GEO (GSE31684) datasets as well (Supplementary Table **S5**)  Supplementary Table S5
Genes (185): AVIL, CCNB1, CD14, OSER1, PRDX6, SECISBP2L, POPDC1, VPS33A, MAMDC2, UBE2D3, CTSW, RAD54B, CDCA4, CCNB1IP1, RRM2, HK1, PLOD2, NDFIP2, EXOC6, SMC6, TIMM23B, TXNDC16, NCBP2, PON2, CETN3, KIF5B, NUP54, KIF13A, CHCHD4, KIF25, KIF21A, CDNF, HAUS7, TRMT1, PRELID2, NEFM, MAPKAP1, PCNX3, CHEK2, NVL, CDX1, RASAL1, CDK10, SMUG1, GEMIN4, DEGS2, GNAL, ASPN, DPM2, CHCHD3, SRPRA, HAUS1, RHOB, PAK1IP1, CDC34, UBE3A, ORMDL2, TRABD2B, COPS4, MRPL17, PPIP5K1, POGLUT3, PUF60, TAF1B, CLASP1, NT5C2, ACAT1, MRPS2, VCPIP1, TMEM130, NDFIP1, PCNT, MAP2K4, TMEM132A, NFKBIA, RUBCNL, CEP57, EDA, MAPRE3, DBF4B, CAV2, MSH3, GPN2, SNRPA, RAD21, CLIC2, ACP1, CISD2, HOXB4, NRDC, CAPZA3, PSMD1, PSMB9, PSMA8, PDCD4, POLH, LRRC61, H2BW2, NPPA, BCAP31, MTHFD1L, CORO2A, PSMA7, MDFI, UBR1, RALGAPB, KPNA4, MEP1A, DLK1, CDCA7, OLA1, MSL2, PRDM10, DAG1, TNC, GHR, RFNG, MAD2L2, CENPF, CALY, NRDE2, PBX2, MRPL57, CAVIN2, SPDL1, SPEF1, ISCA2, KIF3B, NCBP1, CKS2, BUB3, KIF16B, TMEM71, SACK1E, NUMB, AIMP2, DYNC1LI2, AURKAIP1, LRRC10B, NAA38, ANO1, MRPL40, NEK6, HACD3, CDCP1, DYNLL2, GON4L, CEP104, OTC, NUDT13, FBXO6, RAPGEF1, NCEH1, TMEM170A, DESI2, HMGB3, NUP210, SMCO3, TUBA8, GPSM3, TUBAL3, SECTM1, MCL1, CFAP53, MED13, PGLYRP3, FER1L5, KPNA1, BUB1B, CENPO, INTS2, PLIN5, CUL2, CDC20B, PSMD14, RPAP2, PNPLA5, LRRC45, TMEM131, AKAP8L, PRR11, RTF2, KLHL9, ANPEP, CCNB3

Column: 41598_2017_2990_MOESM3_ESM.xls-Sheet1-Unnamed_6
Caption: study (Fig. 5C), and from TCGA and NCBI-GEO (GSE31684) datasets as well (Supplementary Table **S5**)  Supplementary Table S5
Genes (115): TTLL3, GTSE1, NUP188, BRCA1, NUP155, PRC1, CDCA2, KIF4B, STIL, DTL, DEPDC1B, KIF4A, CEP55, EXO1, CIT, CIRBP, CLSPN, CKAP2L, AURKA, NCAPG, FBXO5, ECT2, FOXM1, KPNA2, DEPDC1, BUB1, SMC1A, ERCC6L, CENPF, PLK1, SPC25, CCDC159, CIP2A, PLK4, CENPI, CEP128, MAD2L1, ARHGAP11A, GPSM2, CENPL, KIF11, RBL1, NUP205, USP14, MCM10, GMPS, CDKN3, ARHGAP11B, KIF23, KIFC1, DIAPH3, USP1, ORC1, KNL1, KIF2C, SGO2, PRR11, KIF14, MCM4, KIF20B, SKA3, KPNB1, NCAPH, CENPA, CCNA2, CDC20, CKAP5, BUB1B, TPX2, MMS22L, TRIP13, KIF20A, KNSTRN, GSTCD, NCAPD2, GTF3C4, MELK, HMMR, DNMT1, WDHD1, INCENP, MKI67, NCAPG2, TOP2A, RRM1, BRIP1, CCNB1, RACGAP1, NEIL3, NEK2, SACK1D, KIF18B, PRKDC, CDCA8, E2F7, ASPM, SMC4, DLGAP5, RUMY1, ATAD2, RRM2, TLE5, TTK, CCNE2, KIF18A, SMC2, NUSAP1, CCNB2, DCLRE1B, HASPIN, RAD51AP1, ZNF367, SHCBP1, NDC1, CENPE
